Source: Rummagene, which extracts columns of genes from supplementary tables. Genes are given as human symbols even where the study used another organism, and not in the table's order.

Genes (479): ABHD17A, ABHD2, ACOD1, ACTB, ACTN1, ACVR1C, ADARB1, ADPRS, AHSA1, AJM1, AK2, AK4, AK8, AKNA, ALDH2, ALDOA, ALKBH7, ALOX5, ANKRD33B, ANKRD37, ANO6, ANTXR2, AOC2, AOC3, AP1B1, APBB1IP, APLP2, APOL1, APOL2, APOL4, ARHGAP5, ARHGEF5, ARHGEF9, ARL10, ARL5B, ARRDC3, ASAH1, ASAP2, ASCC3, ASF1B, ATP6V0A1, ATP6V0D1, AVPI1, BATF3, BCL2, BCOR, BDP1, BNIP3, BRWD3, C1orf162, C1orf21, C5AR2, C5orf15, CACYBP, CALCOCO2, CALR, CAMK1, CAPZB, CASP3, CAT, CAVIN4, CCDC69, CCDC9B, CCL23, CCL4, CCL5, CCND1, CCND2, CCR2, CCT4, CCT8, CD14, CD163, CD274, CD300C, CD40, CENPE, CEP290, CFAP251, CFAP97, CGAS, CHMP5, CHORDC1, CIART, CKAP2, CKAP5, CLDND1, CLEC7A, CMKLR1, CMTM7, CNNM4, COL23A1, COL9A2, COLGALT1, COTL1, COX20, CPAP, CPPED1, CPQ, CRACDL, CSF1R, CSF3, CSK, CSRNP2, CSTF3, CTDSP1, CTSK, CTTN, CUEDC1, CYFIP1, CYP7B1, CYREN, DAB2, DARS1, DESI1, DHCR24, DHCR7, DLL4, DMPK, DMWD, DNAJA1, DNAJA4, DNASE2, DNHD1, DNPEP, DOK2, DYNLT1, EARS2, EFCAB3, EGLN1, EGLN3, EHD4, EIF3J, EIF4G3, ELK1, ELMO1, ENG, ENO1, ENO2, EPOP, ERC2, ERO1A, ETV3L, EVI5L, FAM124A, FAM78A, FBP1, FBXO39, FCGRT, FFAR4, FHOD1, FKBP4, FLI1, FPR1, FRRS1, FSD1L, GALM, GASK1B, GBE1, GBGT1, GBP3, GBP4, GBP6, GCH1, GCHFR, GCNT4, GGT1, GGT5, GLCE, GLIPR1, GLT1D1, GPBP1, GPI, GPNMB, GPR146, GPX1, GRAMD4, GRB2, GRIN3A, GRK6, GTF3C3, H6PD, HAPLN3, HCAR2, HCAR3, HCFC1R1, HEATR3, HEXB, HIF1A, HILPDA, HIVEP2, HK3, HNMT, HRH2, HS3ST1, HSP90AA1, HSP90AB1, HSPA1A, HSPA1B, HSPA6, HSPB1, HSPD1, HSPE1, HSPH1, HTR7, HVCN1, ID3, IDO1, IFFO1, IFI30, IFIT5, IFRD1, IFT122, IL15RA, IL18BP, IL27, IL2RA, IL32, IL36G, IL6, IL7, INHBA, INSIG2, IRAK2, IRF8, ISG20, ISOC1, ITGA3, KARS1, KCNA7, KCNN3, KDM3A, KIAA0513, KIAA0930, KLF10, KLHL21, KRR1, KY, LAPTM5, LARS2, LDHA, LGMN, LILRB2, LIMK2, LMO2, LMTK2, LONP1, LRP1, LTA4H, LYRM1, MANEAL, MAP2K1, MAP3K8, MAPKAPK3, MARCHF2, MBD2, MCEMP1, MCOLN1, MCTP1, MED13, MERTK, METTL25B, MFSD1, MGAT4A, MIF, MILR1, MIMS1, MMAA, MRPL18, MRTFA, MS4A4A, MT1E, MT1F, MT1X, MTF1, MTFP1, MTMR10, MYO1B, N4BP3, NADK2, NAGA, NBN, NCEH1, NCF1, NECTIN4, NEMP1, NEURL3, NHSL2, NISCH, NKX3-1, NPC2, NSMCE2, NT5C3A, NUDT1, NUDT9, OAZ1, OAZ2, ODC1, OGA, OLFML2B, OLR1, OPTN, OSGIN2, OTUD4, OTULINL, P2RX7, P2RY6, P4HA1, P4HA2, PANX1, PC, PCGF5, PDK1, PECAM1, PERP, PFKL, PFKP, PGK1, PGM1, PGPEP1, PI4K2A, PIP5K1A, PITPNM1, PKIG, PLA2G15, PLEKHA7, PLOD2, PLPPR2, PLXDC2, PMP22, PNPLA2, POLR3D, PPARD, PPID, PPM1M, PPME1, PPP4R2, PRAM1, PRDX4, PRKAR1B, PRKCB, PROS1, PRRG4, PSAP, PSTPIP1, PTGES3, PTGFRN, PTK2B, PYGL, RAB39A, RAB3D, RAB42, RAD50, RAPGEFL1, RASGRP3, RASSF2, RBAK, RBM3, RBM8A, RCN1, RCN3, RHBDD1, RHEBL1, RINL, RIPK2, RIPOR2, RLF, RNASE1, RNASE6, RNF130, RNF24, S100A8, S100A9, SCARF1, SDC2, SEC24A, SENP1, SERPINB4, SERPINB7, SERPINH1, SFXN3, SGSM2, SH3BGRL3, SH3BP5, SH3TC1, SIRPA, SLA, SLC12A9, SLC16A10, SLC25A19, SLC25A30, SLC25A35, SLC27A1, SLC2A1, SLC31A1, SLC37A2, SLC39A14, SLC46A1, SLCO2B1, SMG1, SORL1, SORT1, SOS1, SOWAHD, SPARC, SPSB3, SRA1, SSH2, ST13, ST14, STAB1, STIP1, STK26, STRADA, SYNGR2, TCAF2, TCF25, TCIRG1, TCP1, TENT5A, THAP6, TIFA, TIMP2, TLR5, TLR7, TMEM140, TMEM243, TMEM263, TMEM52B, TMEM86A, TMT1A, TMTC3, TNF, TNFAIP2, TP53BP1, TP53I11, TPCN1, TPI1, TPSAB1, TPSB2, TPSD1, TRAF1, TREM2, TREML2, TRIM36, TRIM56, TTYH3, TWF2, TXLNB, TXN, UBASH3B, UBB, UBD, UBFD1, UCK2, UPB1, USP40, VCAN, VCL, VEGFC, VPS37A, WARS1, WIPI1, WNT5A, XRN1, YEATS2, ZC3HAV1, ZKSCAN8, ZNF219, ZNF292, ZNF395, ZNF462, ZNF516, ZNF652, ZNF654, ZNF710, ZNF770, ZNF844, ZSCAN30
Column: Table_3.XLSX-Sheet1-symbol
Caption: most significant differences between the two models (FDR << 0.05) is shown in the **Supplementary Table 3**  Click here for additional data file

Genes (100): A2M, ACP5, ADAMDEC1, ADGRE1, ADORA3, ALOX15B, AMIGO2, APOC1, APOE, BHLHE41, C1QA, C1QB, CCL13, CCL18, CCL23, CD244, CD59, CD69, CD93, CHST2, CLEC5A, CLIC2, CPM, CRISPLD2, CTSC, CTSK, CXCL8, CYP51A1, DAB2, DENND4C, DHCR24, DUSP6, EGR1, EREG, FADS1, FAH, FARP1, FCER1A, FCN1, FOSB, FYN, GDF15, GPNMB, GSDME, HAMP, HBB, HPSE, ICAM3, IFI44L, IFITM1, IL17RB, LGALS2, LGMN, LYSET, MAOA, MARCKSL1, MREG, MS4A4A, MSMO1, MXD1, NLRP3, NPC1, NR1H3, NR4A2, OLFML2B, OSBPL1A, PDE4B, PDGFC, PF4, PID1, PLAC8, PLPP3, PLTP, PMAIP1, PMP22, PPBP, PXDC1, QPRT, RAMP1, RGS2, RNASE2, S100A12, S100A8, SCD, SELL, SIK1, SLAMF8, SLC1A3, SLC38A6, SLC47A1, SLCO4C1, TBC1D16, TFPI, THBS1, TMEM135, TNFSF10, TREM2, VCAN, VNN2, VSIG4
Column: Table_2.XLSX-ge_list2-symbol
Caption: a previous study, we demonstrated that macrophages with an M1 inflammatory signature develop into M**2**  Click here for additional data file

Genes (96): ABL2, ADORA2A, ADORA2B, AKAP12, ATP13A3, ATP2B1, CA2, CCL2, CCL20, CCL4, CCL7, CCR7, CD1D, CEBPD, CXCL1, DNAAF1, DNAJB4, DPYD, DRAM1, DUSP4, EHD1, EIF4E, F3, FGL2, FOS, FUCA1, GCLM, GEM, GIMAP6, HEY1, HIVEP1, HIVEP2, ICAM1, IL12B, IL1A, IL1RN, IL36G, IL6, INHBA, ITGAV, JAG1, KANK1, KCNJ2, KMO, LAMB3, LHFPL2, LPAR6, LPL, LRP12, MAFF, MAMLD1, MARCHF1, MMP10, MS4A6A, MSC, NAB1, NFKB1, NR4A3, NRIP3, OLR1, P2RY13, PDSS1, PHLDA1, PHLDA2, PMEPA1, PPP1R15A, PTX3, RAPGEF2, RCBTB2, RGS13, RRAD, RTN1, SAV1, SDC4, SERPINB9, SERPINE1, SLAMF7, SLC26A2, SLC35A1, SLC39A8, SLC7A11, SLC7A5, SPHK1, SPINK1, SPP1, STK38L, TNF, TNFAIP6, TNFSF14, TNFSF15, TNIP3, TPST1, TRAF1, UAP1, ZBTB10, ZC3H12A
Column: Table_1.XLSX-ge_list1-symbol
Caption: down-regulated in the M2 cells, or vice versa (44) (Supplementary Figures 1, 2, and **Supplementary Tables 1**)  Click here for additional data file

Paper: PMC7365847
